Paper: PMC9235320 (part 1 of 2)
Gene lists read by software from the paper's tables and supplementary files (Rummagene). Names were converted to human gene symbols, whatever the organism studied; row order is not kept.

Column: mmc2.xlsx-ST1A_pQTL-ins-EUR-Supplementary_Table_1A_The_available_pQTL_instruments_of_1_608_plasma_proteins_in_European_ancestry
Genes (1281): APOH, NLGN1, FASN, LAP3, KIAA1549L, CXCL6, PDGFD, IRAG1, MTHFSD, PPM1A, HEBP1, GPC5, TNFSF12, CLINT1, HDGF, NTRK2, PLEK, ANXA11, TESC, C8G, VSIR, DDX19A, LILRA5, STX8, VAV1, PDGFRB, EGFR, APP, TNR, CACNA2D3, SPINK1, ATXN3, EIF2S1, PCDH10, TAFA5, FUT8, GMPR2, DOK2, AIF1L, RRM2B, CACYBP, AMY2B, ERBB3, SERPINB13, HSPA1A, XCL2, DUSP28, NID1, SCARF1, CXCL12, MGP, DNAJC17, NPC2, SERPINA5, COLGALT1, IL18BP, IL17RD, HIBCH, CCN5, NPNT, DAPP1, LILRB2, SIRPA, IGLL1, PTPRJ, MLN, C1QC, CCL7, GBP1, QSOX2, CTSA, SERPING1, VNN2, CD177, OVCA2, CD58, ANXA2, SORD, CEMIP2, GSTM1, CLEC3B, CCL3, FAM3D, CA3, SNX1, SELENOM, C11orf68, PSMB1, CADM1, PSAT1, LILRB1, PPIL1, KLB, CXCL11, CXCL16, SEMA3C, NLGN2, SLIT2, DPEP2, HSPG2, PRKCA, TIRAP, ALCAM, RNASET2, LILRA4, HEXB, ARL3, IGF2R, NRP2, F5, SELP, CFHR4, A4GALT, EMILIN3, ERAP2, SELL, IDH1, ADGRE2, C17orf78, FABP1, AKR7A2, KIFBP, C1QTNF9, NPW, NNMT, SEMA5A, GC, ESD, ADH7, TPI1, DARS1, ARSK, TSTD1, SHC1, CD46, GSTO1, GMFG, ICOSLG, CFHR2, COL11A2, LEFTY2, IL6ST, PCOLCE, AHSG, ASPN, SMOC2, ACAN, ACP5, MYO6, MAPRE1, SAR1A, S100A14, MANEA, SHBG, RET, CPQ, GAA, SCGB3A1, PTN, SPP1, RGMA, LSAMP, PMM2, JAG1, SMPD1, ST6GALNAC6, BMP1, CTSZ, PSMB4, PRDX6, PLCG1, CRYZ, SLPI, CCN4, IL16, RNASE4, ESAM, MAN2B2, WARS1, PLAUR, SLITRK3, TPSB2, B4GALT6, ENPP6, MX1, RAC1, ATF6, POSTN, PSAPL1, NAGK, FCER2, MAN1C1, AIF1, NOTCH1, SERPINA4, APRT, P4HB, FAIM, CBL, GSTA1, FCRL1, PROK2, NTM, F11, DYNLL2, CFB, LIPN, GM2A, NAXE, PRSS1, CAPN2, OLFM2, PSG1, CYB5D2, PNKP, CPM, FGFR3, PRSS57, TXNDC15, CRYBB1, PILRA, MAPKAPK2, DDOST, INPP5B, OXT, NME4, QDPR, RETN, IL17B, SCARF2, FCRLB, UBASH3B, TP53I3, UNC5B, JUND, NMT2, UST, TXNDC12, ADH6, PPIE, CDNF, RIDA, BCHE, MCL1, CRISPLD2, CCL22, LY75, OGN, CST3, FGF23, EPHB6, AOC1, ADPRS, TBCE, DSC2, GSR, S100A16, PNLIPRP1, SPOCK3, PGLS, JAM2, NRCAM, ASIP, FBLN1, RTP4, UGDH, HPGDS, PSME2, SPINT1, SCP2D1, DCTD, PPCS, PIN1, CFHR5, NEGR1, WIF1, SPINK6, QSOX1, ADA2, LUM, KLK15, SHH, ENPP5, B3GNT2, GKN2, CHST12, CCDC134, SPINK5, PRSS2, ARHGAP45, C3, TMEM132C, REG3G, PRXL2A, NPTXR, PLXNB2, SBDS, CHGA, S100A4, TMEM132B, G3BP2, DARS2, ATF6B, LGALS9, COL6A2, QPCTL, IL12B, HSP90B1, HP, LILRB5, IL36R, CRTAM, TNFRSF11B, LILRB3, LRIG1, MSMB, F10, CLEC1B, CR1, PDIA5, HGFAC, CTSB, FLII, DNAJB11, FUT3, NCR3, CNDP1, RARRES2, SNX8, GFRAL, NME2, CD200, LCT, DKK3, ACTN1, MMP7, CSF2RB, NAGPA, RNASE6, ALPP, TAGLN2, TGFBI, SERPINF1, TIE1, CFD, PDHX, HAVCR2, NMRAL1, C1QTNF5, RCN3, EBI3, NTF3, CPN2, ICAM1, F13B, AK1, FKBP14, PCSK7, CCL23, ALAD, SEMA4C, CILP2, HTATIP2, ITPA, CD48, BOC, CCL17, GCA, KYNU, PYGL, APOL3, TYMP, IL10RB, IGFBP7, BTD, AK2, GUK1, DNAJB4, STX7, APOA5, KRT1, RSPO3, INHBC, GREM1, VTI1B, COL6A1, SIGLEC12, PLXNA1, WFDC1, NELL1, LTA4H, FKBP1B, ERLEC1, EPHA2, THBS2, PNP, F2, AMY2A, TREML2, FCN1, KL, TREM1, PGLYRP3, GP1BA, ECM1, OAS1, MMAB, AMY1A, POFUT3, COL6A3, DLL1, IRF3, IL18R1, PLTP, CD14, NTNG1, LDHA, CD55, SEZ6L, KIRREL2, COLEC10, METTL24, SERPINB8, FGF2, XCL1, BPI, AKR1B1, TNFAIP8, NAP1L4, IGDCC4, ACOT13, TGFBR3, CREB3L4, FMOD, GLCE, WFDC5, IFNLR1, PHPT1, ERAP1, NBL1, DLK1, CTSV, TNFRSF21, CTSF, KNG1, EPHA5, SPATA20, ENPP7, BLVRB, FGL1, LYVE1, MDGA2, CPOX, CLPS, MIF, SECTM1, CP, EFNA5, GMPR, LAYN, RGS10, MRC1, SCG3, MAN1A2, PLXNA4, HADH, NUCB1, KLK11, IL5RA, CES1, LEPR, VEGFC, PAM, CSF1R, CD109, SFRP1, HK3, CD248, SEMA3G, BPNT1, SELPLG, THG1L, RNASE3, PKDCC, GPNMB, COLEC11, MICB, TAPBPL, PIANP, CCL16, ATRN, TAPBP, CCL4L1, PTK7, ADH1A, ECH1, FCRL4, GP6, SH3BGRL2, FGG, XXYLT1, CD200R1, CA10, CLEC11A, RAB5A, SNUPN, SCARA5, FCMR, RELT, SAA1, CD300C, SIGLEC9, CAPG, RGMB, PLA2G7, AKR1C4, GSN, COL9A1, CRKL, HBZ, DSCAM, TAX1BP3, CRP, LRP11, IGFBP3, GLRX2, PF4, SPINT3, AGFG1, SH3GLB2, IGFALS, ADH5, TPSAB1, APOC1, DLD, CDON, CALCB, TFF1, CFH, CRHBP, AMBP, SEMA4A, PCSK1, PPIA, ALDH6A1, PTGFRN, FH, POGLUT3, GHR, CCL14, FCRL6, ST3GAL6, MMP10, MAX, PRSS22, SERPINE2, ASL, ESM1, FAM151A, RBM17, PPME1, TNFSF15, ADGRF5, ADM, ALDOC, SEMA6B, ANXA1, APOM, SEMA4D, TALDO1, LRRC4C, LARGE1, MANF, ECI1, CDCP1, KIR2DL3, LILRA6, MUC16, HAGH, SIGLEC14, THSD1, LRP4, ANTXR2, AGRP, APEX1, FBP1, POGLUT1, PDCD6IP, IL27RA, SLAMF7, MICA, CLEC4G, ULBP3, TXNDC5, ANXA5, CCL5, DTD1, NUDT9, PEBP1, CFI, BMPER, PCYOX1, PRG3, SIGLEC7, LAG3, RNASE2, CRLF1, PAK4, PRRG1, IL11RA, DKK1, LGR5, TCEA2, JAM3, SIRPG, HLA-DQA2, LRP8, STAT3, IL33R, CA11, ALDH3A1, CARS1, CHKB, TXNL4B, TNFRSF17, VIT, GNMT, CPXM1, TNFRSF1A, S100A12, ANGPT2, NCR1, MATN2, AKR1C3, PRTN3, F7, FHIT, ADAMTSL1, BCAM, CA1, IGFBPL1, ST3GAL1, HSPB1, CHAD, CAT, ADH1C, CMPK1, TNXB, ITIH4, MDH2, PPT1, RBP7, CTSH, CPB1, CEL, MTHFS, CSK, CXCL1, YWHAB, CRTAC1, RAB21, SERPINB1, TFF2, PPP2R3A, C1QL1, BLVRA, GAS6, UNC5D, ITIH3, UNC45A, CD68, DPP7, PDGFRL, CASP3, CCL18, AGER, MTIF3, CLSTN1, NAPA, TRIL, FCGR2A, PIP, CPB2, CHL1, FBLN5, UGT1A1, FLRT3, GALNT16, GRAMD1C, RHOC, FGF7, C2, SERPINA10, ART4, TCN2, CBR3, GSTM4, GSTP1, CNTN4, ENG, CHST4, EGF, TMEM132A, ASPH, PDCD6, VWC2, MATN4, SH3BP2, TNFRSF1B, TNFSF14, SFTPD, GDF15, ACVRL1, SLITRK5, HMBS, BDH2, RSPO4, NEO1, APOA4, NCAM1, GGH, SMPDL3A, TMEM132D, TNFSF8, ACP1, CNTN1, ADAMTS13, AP2A2, LTBP4, C5, HDHD2, EPHB2, CTSS, FCRL3, SERPINB5, KDR, GPT, AFM, TARS1, APOBEC3G, PPP2R5A, NCAM2, H6PD, FCGR2B, STAT1, LAMC2, EPHA1, FOLR2, KLK7, CCDC126, SERPINA9, STMN1, RDX, PRKCSH, DEF6, GDI2, CNTN5, PPIC, SIRPB1, MGAT4B, TPST2, CRK, SPINT2, CR2, NDST1, ENPEP, FLT4, MGAT4C, GNPNAT1, FLRT2, SIGLEC5, GAS1, NCK2, ACP6, EGFLAM, NPL, KITLG, PRCP, UGT1A6, SLAMF6, C1QTNF3, NQO2, THBS4, MRC2, OPRPN, SRA1, CPA4, LY9, HARS1, PDCD5, MTHFD1, VOPP1, KLK8, AASDHPPT, KIR2DL4, GFRA1, PSG7, CCL8, BST1, ITIH5, SH3BGRL3, ENTPD5, A1BG, KLKB1, RNASE1, SIGLEC6, UROD, PRKCB, OAF, RAB6B, ADGRG1, LGALS3, TIMP3, CD33, GNPTG, PREP, ABO, ADAM22, GPC1, PSG3, SMAP1, DNAJA4, ROR2, TRIM3, ZFAND1, LINGO1, DSG2, NOTCH3, FRZB, REG4, DBI, GSTZ1, NUDT2, S100A7, EFEMP1, IFNAR1, PGLYRP1, CROT, B4GALT2, NAAA, ARRB1, CD5L, CCL15, QPCT, CRELD1, DECR1, PDE5A, FAS, SPINK2, AIDA, EPHB1, DTD2, CST1, COL15A1, SIGLEC15, KLK13, MANBA, GPX7, CHST9, VTA1, NEK7, DPY30, NT5C, APOF, LRRC15, HTRA1, MTAP, IGLON5, SPOCK2, FCN3, NCAN, IMPA1, MYOC, FAH, ISLR2, MIA, KREMEN1, B3GAT3, GXYLT1, PLAU, FKBP4, ANGPTL1, LDLRAP1, MMP2, NT5C3A, HTN3, PPP1R1A, RTN4R, ATP2A3, TRIP10, UPP1, PLCG2, ENGASE, ACBD6, TPP1, MANSC1, CPNE1, SERPINA1, EPHA10, CCL25, CST5, NSFL1C, FUT5, SLITRK6, TLL1, UXS1, MATN3, IL2RB, COCH, CCT5, C1RL, NETO1, IL1RN, RMDN1, PLOD3, BOLA1, HSPA13, STARD5, IL1RAP, CDH17, EFNA4, GFRA2, LGALSL, TBL2, CHI3L1, CHRDL2, PARK7, SHMT1, SPARCL1, AKR7A3, NPTX1, ITIH1, CST2, FAM3B, TREM2, KLK10, AMIGO2, PPID, BPNT2, FAM177A1, CRABP2, CRISP2, PROS1, WFDC2, SPINK7, PLAT, ANG, LGALS4, GRN, SEMA3E, MMP1, EDDM3A, ACAA1, COL2A1, ST8SIA6, NFASC, PGLYRP2, SFTPB, GNLY, CD300A, CFHR1, RARRES1, IL22RA2, CRIPTO, NID2, SPINK4, CST7, ANXA4, ADAMTSL2, MFAP4, IL6R, SPARC, MASP1, SFRP4, HS3ST3B1, SERPINH1, DCN, SELENOW, HRG, LANCL1, IGFLR1, CNTN2, EIF4B, MMP19, BOLA3, CCL19, MFNG, APOL1, IGSF8, CTRB1, CLSTN2, IDUA, UNC5C, KPNA6, IL23R, ANGPTL3, CD8A, IL2RA, BIN1, MESD, TEK, PXDN, FETUB, AGRN, ASAH2, MPO, UROS, ACY1, DTYMK, ARHGAP25, CALCOCO2, S100A6, XPNPEP1, NPTX2, CHMP2B, TPT1, CCL21, NTRK3, GLTPD2, ADSL, ACYP2, PDXK, TXNRD1, CHST11, PENK, PLXNC1, SWAP70, REG1A, LBP, FCGR3A, COMP, GCLM, LIFR, HYAL1, SPHK1, AP1G2, CLMP, LGALS3BP, SRGN, GNRH2, ENTPD1, HK2, CHMP2A, CADM2, LGALS2, POMGNT2, EFNB2, NT5E, IL7R, LYN, HAPLN1, NCF1, PDLIM1, MBL2, APLP2, CNTNAP2, ADAM23, DNAJC10, FABP2, MXRA7, NOG, ENO3, PSG4, GPD1, C9, IL15RA, CHIT1, MDGA1, ITLN1, MANSC4, LRPAP1, BPIFB1, SCUBE1, NIT2, BTN3A3, CTRB2, VWA2, GSTM3, SAA4, ADAMTS5, PSAP, FOLR3, PLA2R1, SERPINE1, CTSE, REN, APMAP, POFUT1, RPIA, VASN, C7, EVL, MAPK3, HINT1, FAHD1, VWA1, RNPEP, CD36, SPSB1, MSMP, MSR1, MET, CLEC12A, NTN4, TFPI, CD274, HAVCR1, HS6ST1, FJX1, SVEP1, CX3CL1, UCMA, ROBO1, ANXA7, REG3A, TNFSF13B, TCN1, CLIC4, SRL, ECI2, FGFBP3, CLIC5, IL1R1, DSCAML1, LRIG3, MMP9, SERPINA12, NANS, NAGLU, FAM171B, FN1, AKR1A1, NPPB, LGMN, OLFM1, PTPRS, PDCD1LG2, OBP2B, IL18, ELANE, AS3MT, C1S, RECQL, CNTFR, GSS, DNER, MMP8, MST1, TMEFF1, SPON1, PTPRU, ITIH2, ANGPTL4, NTN1, GZMK, SPON2, CAMP, OLA1, AGT, FCN2, SAA2, DEFB1, PGP, ENTPD6, CTSO, REG1B, SERPINA3, PGM1, ANPEP, CHST15, GUSB, IGFBP2, GLIPR2, IL20RA, EPHA4, ALPG, FAM20A, FSTL1, MINPP1, HAPLN4, IL17RA, PCDH9, PLXND1, TCEA1, PROC, TBCB, IGF1R, ASGR1, GOLM1, PNLIPRP2, ISG15, WFIKKN2, SMOC1, CA13, RSPO1, ADSS1, DPEP1, DPT, TMEM190, PEAR1, PCOLCE2, YWHAZ, CDHR5, FER, ICAM5, ADIPOQ, IDI2, LILRA2, BCAT2, SERPINF2, CD59, C6, PRDX1, KLK14, CYB5R2, CD209, LMAN2, EDAR, PIP4K2A, SOD3, PLG, SEMA7A, GLRX, DDX19B, SHANK3, CBLN4, APOC3, AMPD2, PLA2G2A, TLR1, PTGR1, MMP12, PCSK9, APCS, MAPK12, CBR1, IL1R2, C4BPA, CCL1, CST4, USP15, ICAM4, FAM20B, ATP1B2, LRRC32, COLEC12, GABARAPL2, ACE, CNRIP1, ENO2, UBE2F, SERPINA11, TLR3, LYPD3, B4GALT1, LECT2, TNFRSF6B, TYRO3, SEMA6A, EPHB4, CA6, MFGE8, NAPG, TIMP4, IGSF3, BCAN, FCGR3B, TNC, ART3, ROR1, TINAGL1, NRP1, GRHPR, NQO1, PGD, TNFAIP6, COL18A1, INHBB, GREM2, CCL3L1, TFPI2

Column: mmc2.xlsx-ST1B_pQTL-ins-AFR-Supplementary_Table_1B_The_available_pQTL_instruments_of_610_plasma_proteins_in_African_ancestry
Genes (1270): GNGT2, RAB6B, SPINT2, ARFIP1, NOTCH3, AIP, CARD9, NRP2, KLK11, PDGFRA, CHIT1, GRHPR, MPO, PRDX6, GFRA1, CTSB, IST1, F11, ENPP7, NAGK, CPQ, LANCL2, IDI2, TF, RARRES2, PTGR1, GPD1, AMY2B, PPP2R5A, LGALS2, LRRC4C, POFUT3, GLIPR2, MAN2B2, LUM, RANBP3, GCDH, CCL5, CD177, IGFBP1, PLG, ASRGL1, GALNT16, IGFBP7, LGALS4, PGLYRP1, AASDHPPT, SEMA6B, SECTM1, SCUBE1, SERPINA10, CCL11, SIRPG, TIRAP, LIPN, ANGPT1, NAE1, CAPN2, PLXNC1, LRIG3, CD46, ADSS1, PRSS57, EVL, ACP6, FOLR3, ICOSLG, HDGF, DTYMK, AMY1A, TIMD4, FETUB, VWC2, FOLR2, OSTM1, ECI2, PNP, ARHGDIB, WFIKKN2, SELP, ANXA4, PGM1, MTHFSD, CLSTN2, ARSB, PIP, CD33, NAPA, UCMA, PILRA, ADAMTS5, ADPRS, DPY30, C11orf68, RMDN1, MIF, SPARCL1, RAD23B, MANBA, SPINK7, GMPR2, EBI3, REG1A, CLEC4G, TNFRSF1B, BOLA1, SLITRK3, LAMC2, CPOX, BTD, HS3ST3B1, DCN, MTHFS, GZMK, YWHAB, GREM1, IGF2R, COMP, MARCKSL1, CST6, ANXA11, SPON2, LINGO1, PPBP, PRTN3, FBP1, FUT5, PAM, CAMP, LCN2, NPTXR, SFTPB, SEMA5A, SERPINC1, PNLIPRP2, DPEP1, LGALS3, AGFG1, DNAJC30, TPST2, ACAT2, RFK, BTNL8, NT5E, HS6ST3, PMM2, IL23R, STAT3, RBP7, BST1, ADH1B, GM2A, COLEC12, SAA1, ARHGAP25, PTPRU, CFHR1, CSK, IL36R, ADGRF5, INHBB, NPW, CXCL1, SPINK5, LILRB1, ACY1, SNUPN, MICB, CBL, NAGLU, LDLRAP1, PPID, DUSP3, SERPINA11, MANSC4, GGA1, FGF7, IVD, DBI, FLRT2, FUT3, CD55, REG4, CCL23, FGL1, TMEM190, PEBP1, AP1G2, HEBP1, FYN, EIF1AD, OLA1, TNFRSF1A, COCH, ASIP, CROT, ZYX, SPOCK3, S100A6, SRI, CARS1, CRAT, MAPK12, NRCAM, PCOLCE2, HYAL1, KYNU, CFHR2, AK1, MMP9, HADH, NME4, GDF15, RNASE3, EDAR, INSR, CCL3L1, IL1RAP, JTB, CFB, PLXNA1, TMEFF1, PSMB1, SIGLEC7, FLRT3, SERPINH1, CRABP2, LRP10, MRC2, ACYP2, AKR7A3, F7, MGP, TNFSF12, SPARC, ZG16, AFM, STX8, FAM20A, BDH2, GOLM2, HRAS, MXRA7, FCRL6, UNC45A, TMEM132B, ENTPD1, GSTZ1, GP1BA, SHBG, SERPIND1, CR1, TAFA5, TAX1BP3, SAA2, NUDCD3, FBLN1, CLU, VPS4A, REG3A, BCAN, NUDT2, A4GALT, MSR1, UNC5D, BPNT2, SNTB1, LIFR, COL18A1, ADH4, VWA2, CTSE, NPNT, SPP1, CD300A, ENG, PCDH9, CD59, CA10, FGFR1, TACO1, MXRA8, DAPP1, HP, LBP, CCL25, IL18RAP, CPNE1, SEMA6A, CD300C, TWSG1, AMIGO2, SPINT3, DNASE2B, TBCB, XPNPEP1, NTRK3, PGAM2, ROR2, AMY2A, FCRL3, CDON, CA1, EPHA4, PI3, AKR1B1, LRRC15, RAB21, VPS26A, CTSO, BTN3A3, CBLN4, SPINT1, TNFSF15, LY86, NBL1, CRHBP, SMAP1, CTSF, TFPI2, APOH, LEAP2, PLA2G12B, LY75, MMP12, PDCD5, GFRAL, CALCOCO2, MMP10, SDF2, ITIH4, SERPING1, CNDP1, PPCS, PDGFRL, KIAA1549L, NTM, DDX19B, HPGDS, CADM1, NID2, ADA2, LCT, IL6ST, TNFRSF11B, MX1, DKK3, CFH, TXNL4B, SPOCK2, IL5RA, SPINK4, NCK2, CAPN3, FGFBP3, RBP4, SBDS, EPHA5, AIF1, ITIH1, PDCD6IP, KLK7, DEFB1, CCDC126, CST2, NPTX2, AHSG, METTL24, SRA1, CHST4, SHANK3, ART3, ANGPTL3, S100A7, PROS1, POGLUT3, COL6A2, NQO2, MMP7, SIAE, FAM3B, BOC, HEXIM1, SFTPD, YWHAH, KDR, LILRA2, NANS, HPCAL1, GPC1, APOA4, TMEM106B, CD248, SYK, NTRK2, TAPBP, LILRB3, C2, OPCML, IL1R1, IFI16, NPL, PPT1, ALDOC, UNC5B, ATP1B2, NCF1, CPN2, TNFAIP8, LRRTM2, SORD, HK2, TINAGL1, CBR3, LAP3, S100A4, PDGFRB, GSTM3, ADH6, ISG15, EIF2B1, RSPO3, NPTX1, FCRLB, DSC2, BMPER, SWAP70, CREB3L4, CD274, PPME1, QDPR, CCL21, SUGT1, IDH1, DNAJB12, VOPP1, CCL14, PLXNB2, NELL1, GNPNAT1, RTN4R, ALPP, COLGALT1, SNCA, LGALSL, HAGH, MINPP1, ESD, PSG9, PCNP, LILRA5, CELA2A, APOBEC3G, SERPINA12, WARS1, CCT8, CHST9, TPP1, PSG3, ASGR1, EPHB4, KREMEN1, NEU1, ADGRE2, SHH, NUCB1, SERPINA1, FAM177A1, MOG, NAAA, CD36, GPNMB, SIRPA, PSAP, REG1B, PGD, CD209, OLFML3, GGH, RPE, IL18BP, PTK7, SEMA7A, ENPP2, MATN4, MATN2, KIR2DL3, SIGLEC6, IRAK4, PGLYRP3, KL, POMGNT2, SIGLEC9, AIF1L, STAMBP, MBL2, CCN5, PROK2, PCBD1, CLSTN1, LOXL3, OBP2B, TNFSF8, CA13, GAA, MET, SCG3, PPIE, BDNF, PAK4, LHB, TAGLN2, SIGLEC15, MICA, CTSV, NIT2, RSPO1, GABARAPL2, S100A9, KIFBP, PSG4, GNS, B4GALT2, COL6A3, BPIFB1, HGFAC, SH3GLB2, GPC6, SERPINA3, HS6ST1, ALAD, RPIA, QPCTL, GSR, LGMN, AIDA, APOC1, GUSB, TLR1, KIRREL2, RNASE6, YWHAG, PSME2, HAPLN4, TREM1, EDIL3, RARRES1, SIGLEC14, DECR2, MAPKAPK2, PTGFRN, CAPZA1, CASP3, UBE2N, PDLIM1, HEXB, PLEKHA7, CXCL6, PDCD6, SFRP4, TIE1, GCLM, CDHR5, DARS1, NTN1, KLK8, OLFM2, WFDC1, GDI2, RETN, TBCE, CFHR5, IGFBP6, IFNLR1, LDHB, SERPINB8, PLOD3, EGFR, IGDCC4, PLAU, PMVK, FN1, RDX, SPINK2, C8G, SPINK9, POSTN, CNTN2, NAXE, GXYLT1, CBR1, MDK, LSAMP, APLP2, IL12B, FAM151A, FCGR2B, ANTXR2, GFRA2, HIBCH, FAH, PDE5A, PYGL, CD5L, TPT1, SCARA5, ENPP5, SLITRK5, CFD, MANSC1, PKM, PCSK1, CD68, SERPINA4, CA6, C1orf56, TYMP, B4GALT6, C4BPA, FMOD, GSTM1, PDGFD, CAB39, CRTAC1, DPP7, C6, COL11A2, ISLR2, ADAM22, OSMR, POFUT1, DNAJB11, IL1RN, FCRL1, ROR1, DDX19A, ST8SIA6, FCGR2A, MSMB, NCR3, APOM, PDXK, MIA, CCDC134, SEMA3G, CST7, AGRN, ASPN, GAS1, DPT, FCGR3B, ROBO1, FCN2, IGSF3, ARHGEF25, OAF, IL20RA, INPP5B, ATRN, EPHA1, GP6, IL16, DLK2, AOC1, NRP1, FABP2, LILRA4, APOA5, FAM20B, SHMT2, CST3, MAPRE2, CA11, SERPINB13, ACVRL1, CYB5R2, ANGPTL1, DTD1, CCL22, CCN4, CD8A, LEPR, MAN1A2, IGLL1, MMP19, B3GAT3, PDGFA, PTN, MAPK9, CD109, UNC5C, CDKN2D, CCL27, COL2A1, SCO2, CHAD, LY9, ENGASE, RNPEP, TREML2, NT5M, B3GLCT, PPIC, DNER, CXCL12, SH3BGRL3, TPSAB1, C1QTNF5, CRIM1, TNFRSF17, ZFAND1, QPCT, MDGA2, ISOC1, SLITRK6, DCXR, SEMA3E, MYOC, C7, CTRB2, EPHB6, MDGA1, FGG, THG1L, BPI, CRYZ, GRN, FKBP7, ACP1, ADH5, CD200, SHMT1, WFIKKN1, FRZB, PSG5, ADH7, ALKBH3, BPIFA2, SAR1A, TEC, HTRA1, PLA2G7, KIR2DL4, F10, CHKB, BMP10, CCL7, MST1, MMP2, APOF, RECQL, GLTPD2, TRIP10, NSFL1C, CNTN4, LEFTY2, HSPB1, MAPKAPK3, ITLN1, LANCL1, KLB, DCTPP1, CD244, ACE, ADIPOQ, TSSC4, IGFBP3, CNP, CPXM1, ALDH1A1, TGFBR3, C9, SUMO2, SRL, IL27RA, MFAP2, RPN1, CDCP1, USP15, ESAM, SERPINB1, SCGN, FAIM, IGLON5, AGRP, CNPY3, TSTD1, TNFAIP3, EIF5A, CDNF, MDH2, OXT, CD48, GSTK1, EFEMP1, SERPINA9, BMP1, CPB1, TCEA1, UXS1, ANXA2, PKDCC, OGN, EMILIN3, C1QL1, GLCE, CAT, PCYOX1, RNASE1, STC1, LECT2, AKR7A2, SCARF1, NAPG, GCA, IL33R, GHR, SIGLEC12, CACYBP, FCER2, PCSK7, CCL16, TRIL, FJX1, PPIA, AGT, C1QC, TIMP4, TEK, H6PD, SERPINE1, BAG1, MOB1B, PPIH, APP, SELENOW, DARS2, CD14, SLAMF7, PRG3, F13B, SNX8, DNAJA4, CFI, ECM1, TFF1, NFASC, GSS, LPO, CSF2RB, APRT, SELPLG, A1BG, HTN3, EPHB1, TNFAIP6, INHBC, PRDX1, TSG101, CPM, CLIC5, CD93, SERPINF1, MFGE8, PTPRJ, CRP, TBC1D5, VASP, C1QTNF9, TGM2, CLMP, B4GALT1, IGF1R, DSG2, PRDX3, COLEC11, PHPT1, TESC, CST4, PDIA6, NTN4, PIP4K2A, ENTPD6, GPX7, ARRB1, PENK, HAVCR1, POGLUT1, CRK, DLL1, IL22RA2, FSTL1, CD86, TMEM132A, DPEP2, ST3GAL6, GOLM1, NQO1, PRKCA, PARK7, F5, DOK2, CCL17, REG3G, TAC1, LDHA, UBE2I, CFHR4, NOTUM, SRGN, AZGP1, ST6GALNAC6, SERPINE2, AKR1A1, IL6R, CTSH, ITIH5, LRIG1, DDC, IL15RA, LAG3, CNRIP1, PCOLCE, PDCD1LG2, IL11RA, CNTN1, CLN5, EPHA10, SPINK6, PRSS2, CACNA2D3, SLAMF6, HAVCR2, LILRB2, ST13, VEGFA, TNFRSF10D, PSAT1, FAS, CNTFR, CDH17, CLEC1B, APOL1, ICAM4, PRKCB, BPNT1, ADH1C, STARD5, TPST1, GSTP1, TGFB3, ART4, B3GNT8, CST5, ARHGAP45, CAPG, SEMA4D, GREM2, MLN, UBASH3B, HSPB6, CCL18, APOB, VIT, PYY, FAM3D, NPPA, TXNDC12, CXCL11, UGT1A6, ARL3, PGLYRP2, PLA2R1, NCAM2, FHIT, GBP1, ACADVL, HTRA2, TMEM132D, DUT, ABHD10, PLEK, DYNLL2, GNLY, CHL1, EIF4H, MTHFD1, TCN1, ENTPD5, NOTCH1, IGFALS, RNASE4, SAA4, LILRA6, MAX, PDIA5, CADM2, IDUA, GRAMD1C, FCN3, MGAT4B, HLA-DQA2, AKR1C4, TNC, AS3MT, IL1R2, HSPG2, USP8, FUT8, KNG1, SPHK1, MMAB, PXDN, PLXNA4, XXYLT1, SPON1, NLGN1, GNMT, SFRP1, FAP, PRSS22, PDHX, RNASE2, CLIC4, FIS1, ANXA1, IFNAR1, HRG, CCL8, CHST12, TARS1, CHMP2B, PNLIPRP1, ASAH2, CILP2, SIGLEC5, ERN1, UGDH, ARSK, GSTO1, NUDC, GUK1, CHST11, ALDH3A1, PROC, PNKP, CTSS, ICAM1, DEF6, PCSK9, LRTM1, CHRD, DKK1, LRP8, LILRB5, GP5, TMEM132C, HARS1, PPM1A, THBS2, EFNA5, ANG, SPATA20, FER, UPP1, CNTN5, NT5C3A, PTGDS, FCRL4, EHMT2, SMPD1, CLPS, PSMB4, VSIR, SMOC1, CPA4, CXCL16, CTSZ, GC, CEL, SERPINA5, PAFAH2, FKBP1B, NEGR1, SEZ6L, TREM2, CBLN1, GMPR, HDHD2, ENPEP, ERAP2, CRELD1, UROD, OLFM1, LRRC32, MAN1C1, COL3A1, ADAM23, S100A2, KLKB1, PIGR, SH3BGRL2, ADH1A, TPSB2, PLXND1, RGMB, ACP5, FCN1, CLEC12A, NDRG3, MATN3, RAB1A, PF4, CD58, DCLK1, TFF2, RET, PGLS, LRP11, SLIT2, ASPH, CNN1, HNRNPAB, SAT2, SELL, DLK1, TPI1, ITIH2, LAYN, PRSS3, CSF1R, PREP, ERAP1, ENO2, MAPRE1, GALNT13, ATXN3, LGALS9, DNAJC10, AARS1, MMP1, COL15A1, ALCAM, BTC, PLA2G2A, FASN, CRIPTO, CST1, BLVRA, NID1, HSP90B1, GATM, PXYLP1, GMFG, KLK14, CTRB1, THSD1, XRCC4, ALPG, EGF, CYB5D2, EPHA2, CHI3L1, ELANE, ICAM5, APOE, MANEA, CA3, CLEC3B, CPB2, MFAP4, APOL3, SMOC2, TP53I3, CCL15, SERPINF2, C5, TNFRSF21, ABO, KLK13, ADAMTS13, TXNDC15, MRC1, SCARF2, HBZ, HTATIP2, BCHE, CRTAM, SIRPB1, CMPK1, NEO1, SULT1A3, NCAM1, PRCP, TNXB, PSMD9, MAPK3, IRF3, TIMP3, RGMA, SLPI, DUSP28, GSTA1, ST3GAL1, B3GNT2, GAS6, GPC5, RHOC, PMEL, OMD, ITIH3, RTP4, IGFLR1, PAFAH1B3, PEAR1, IL17RB, TGFBI, COL6A1, MESD, CRISP2, GSTM4, IL17RA, KLK10, CLEC11A, NME2, EPHB2, FCGR3A, ACOT13, PLTP, NAGPA, RAC1, VNN2, FAHD1, ITPA, LRP4, CCL3, TCEA2, UGT1A1, GNPTG, FABP1, DTD2, SEMA4A, PRPSAP2, PLD3, ATOX1, NUDT9, VWA1, THBS4, TXNDC5, CKMT1A, NT5C2, TCN2, ENO3, TLR3, SVEP1, GSN, IL18R1, IL17RD, UROS, NT5C, LGALS3BP, RNASET2, CNTNAP2, NAP1L4, NTNG1, LZIC, PLAUR, VCAM1, TAPBPL, SOD3

Column: mmc2.xlsx-ST4_SARS-CoV-2-targeted-gen-Unnamed_1; mmc2.xlsx-ST4_SARS-CoV-2-targeted-gen-Unnamed_4
Genes (379): PRKAR2B, TLR9, SLC27A2, MYCBP2, OSBPL11, PLD3, WASHC4, FAM162A, SNX4, EDEM3, ZNF503, TUBGCP3, PCSK6, SIGMAR1, DNMT1, SRP72, NDUFAF2, DPH5, LMLN, NCBP2, CENPF, ATP5MG, NGLY1, CEP43, SNIP1, CLCC1, IDE, RPL36, BRD2, SLC51A, HEG1, MFGE8, PKP2, CCDC14, MAP7D1, COL6A1, PTBP2, POGLUT3, PAK2, DRC9, CHMP2A, ATE1, GGCX, NDUFAF1, LRCH3, PPT1, YIF1A, TNK2, ITGB1, PMPCA, FAR2, SCAP, KALRN, PLEKHA5, AGPS, PDE4DIP, EIF4H, GRPEL1, PIGX, HSBP1, PIGZ, GTF2F2, EXOSC8, RNF41, ZC3H18, EXOSC3, CSDE1, NUP62, FAM8A1, QSOX2, TCF12, NAT14, FBN2, ACAD9, DDX10, USP54, PSMD8, TIMM10, TBK1, HOOK1, SELENOS, MIPOL1, GLA, NUP210, EIF4E2, LOX, C1orf50, ERO1B, PRIM2, REEP5, DDX21, TYSND1, REEP6, HEATR3, INTS4, NIN, ATP1B1, ELOB, DLG1, RAB7A, SMOC1, NRROS, MARK2, ELOC, SENP5, NOP16, PVR, NLRX1, RAB14, ABCC1, RETREG3, VPS39, AP3B1, GPAA1, JAKMIP1, GNG5, OS9, MUC13, GCC2, MRPS27, RNF168, RTN4, TLE3, DCAF7, SLC12A8, ANO6, GRIPAP1, TMED5, CLIP4, SLC30A7, NUP58, PARP9, ZC3H7A, PIGS, NUP214, PRKACA, ILDR1, AATF, SAAL1, CD86, RAB2A, MUC4, ITGB5, CYB5R3, ERC1, SLU7, HS2ST1, NEK9, FKBP10, AAR2, G3BP1, CHPF2, TIMM9, AUH, MUC20, CUL2, MOV10, COQ8B, TAPT1, CDK5RAP2, POR, GORASP1, RAB5C, EMC1, RAE1, ADAMTS1, SRP54, ALG11, NUP88, HSPBAP1, GPX1, SPART, TRIM55, HDAC2, MARK3, UMPS, UBXN8, RAB1A, SLC49A4, USP13, CEP112, ZNF318, LARP4B, ADAM9, BAG5, PMPCB, HMOX1, GGH, MAT2B, POGLUT2, PLEKHF2, TFRC, G3BP2, FBN1, TOMM70, MPHOSPH10, MRPS2, PARP14, LARP7, MIB1, TOR1AIP1, HS6ST2, GOLGA3, TIMM10B, TRIM59, GFER, TIMM29, TMEM97, DNAJC11, EXOSC5, VPS11, RHOA, CIT, SBNO1, RAP1GDS1, TBCA, AKAP8L, RBM28, ARF6, NSD2, CSNK2B, CRTC3, BCS1L, PCNT, DPY19L1, GCC1, ZYG11B, STC2, CCDC86, SCCPDH, TM4SF19, CEP350, NPC2, LARP1, DCTPP1, ZDHHC5, NPTX1, CHPF, KPNA1, CEP135, PTGS1, SLC30A9, PLOD2, ACSL3, INHBE, DNAJC19, ARL6IP6, TLE1, TOR1A, ACADM, PUSL1, GNB1, NUP98, ECSIT, RAB18, AKAP8, DHODH, RAB8A, RALA, LMAN2, SEC22A, AP2A2, TIMM8B, PRIM1, NINL, CYB5B, SUN2, SDF2, PABPC4, POLA1, GOLGB1, SCARB1, MARK1, CNTRL, BRD4, BZW2, PABPC1, ERMP1, SLC25A21, GOLGA7, SIL1, THTPA, NARS2, GHITM, RDX, ATP6V1A, COMT, RRP9, TBKBP1, GDF15, RIPK1, NDUFB9, JAK2, PDZD11, DCAKD, F2RL1, FBLN5, FKBP7, FOXRED2, FYCO1, POFUT1, IMPDH2, AP2M1, FKBP15, ETFA, TRMT1, CWC27, STOML2, NGDN, MYLK, NOL10, MELTF, RBM41, ERLEC1, MTCH1, TSLIG3A, POLA2, TUBGCP2, HYOU1, CSNK2A2, SRP19, CEP68, PIGO, UBAP2L, ERGIC1, WFS1, MDN1, PRKAR2A, SIRT5, TMEM39B, COLGALT1, PLAT, ALG5, MEPCE, NUTF2, BCKDK, TM2D3, GIGYF2, RBX1, TLE5, SEPSECS, NEU1, MOGS, PDIA5, RAB10, IL17RA, MTARC1, UBAP2, ADGRB1, NDFIP2, ATP13A3, PTGES2, FASTKD5, ZNF148, CEP250, AKAP9, ALG8, ERP44, CISD3, ATP6AP1, GOLGA2, HECTD1, AASS, PITRM1, FBXL12, SLC44A2, UGGT2, MRPS5, TARS2, UPF1, NUP54, EXOSC2, STOM, SLC30A6, MRPS25, CASR, PPIL3, HIGD2A, NHERF1

Column: mmc2.xlsx-ST4_SARS-CoV-2-targeted-gen-Unnamed_2
Genes (377): AP3B1, MARK1, CYB5B, COMT, SRP54, FKBP7, PARP14, UBAP2L, DNAJC11, TRIM59, ACAD9, FBN1, CEP135, BCKDK, NGDN, PKP2, GGCX, TNK2, SRP19, ECSIT, JAK2, BAG5, SCAP, UGGT2, KALRN, CSNK2A2, NUP62, MEPCE, NAT14, IL17RA, SEPSECS, RNF41, PDE4DIP, DHODH, RAB8A, CHMP2A, TRIM55, PAK2, ATP1B1, ADGRB1, FAM162A, ERMP1, OS9, ATP6AP1, FBN2, RAB18, TMED5, BCS1L, SENP5, CEP112, DPH5, DRC9, TIMM10B, PPIL3, TM2D3, YIF1A, ATE1, TRMT1, CCDC86, EIF4E2, ALG11, DDX10, THTPA, G3BP2, PLOD2, AATF, CLCC1, HOOK1, GRPEL1, ELOC, NINL, PDIA5, EMC1, TUBGCP2, TIMM10, TAPT1, TUBGCP3, FYCO1, RBM41, RAB1A, SMOC1, SLC30A6, POLA1, PCNT, TIMM9, ELOB, UBAP2, EDEM3, NHERF1, RIPK1, SCARB1, PRIM1, NIN, RALA, PIGZ, ATP6V1A, HS6ST2, TLE1, PLEKHF2, FKBP15, AUH, MYCBP2, GIGYF2, F2RL1, PSMD8, TYSND1, GOLGA2, PABPC1, PRKAR2B, MDN1, SDF2, GTF2F2, ABCC1, TCF12, PRKAR2A, BRD4, ANO6, TLR9, CSNK2B, CEP350, LOX, FAM8A1, NDUFB9, PPT1, MIB1, IDE, ERO1B, GGH, USP54, SELENOS, INTS4, SUN2, SAAL1, PLAT, JAKMIP1, HDAC2, RRP9, LARP4B, MRPS25, TIMM29, STOML2, PTGS1, MELTF, FBXL12, TLE3, PIGO, UMPS, DCTPP1, TOMM70, ALG8, HIGD2A, WASHC4, KPNA1, LARP1, MYLK, SRP72, ITGB5, CUL2, MARK3, GOLGA7, EXOSC2, ILDR1, SIGMAR1, UPF1, RHOA, PVR, C1orf50, AKAP8, RBM28, FASTKD5, ZC3H7A, ERLEC1, NOL10, MAP7D1, TOR1AIP1, PUSL1, BRD2, TBK1, SEC22A, SIL1, HEATR3, INHBE, CRTC3, CHPF2, CHPF, RAP1GDS1, SNIP1, SLC27A2, AAR2, RAB5C, MUC20, NUP98, PDZD11, EXOSC8, USP13, AP2A2, GOLGB1, SLC44A2, ACADM, PIGS, SCCPDH, GLA, CENPF, SLC49A4, EXOSC5, HEG1, GHITM, ADAM9, NSD2, RPL36, HS2ST1, GOLGA3, ARL6IP6, CSDE1, PCSK6, RAB2A, ALG5, DCAF7, PARP9, TFRC, CCDC14, TARS2, RETREG3, MARK2, QSOX2, ZC3H18, CYB5R3, MAT2B, FBLN5, ZNF148, RDX, CISD3, GCC1, RBX1, HECTD1, STC2, MUC4, ERGIC1, NDUFAF2, NLRX1, PMPCA, CNTRL, COQ8B, POLA2, PIGX, NUP54, POR, DCAKD, TOR1A, ERC1, G3BP1, NUTF2, COLGALT1, MOV10, MOGS, STOM, CEP43, FOXRED2, MFGE8, CD86, ERP44, MTARC1, PTBP2, DPY19L1, PLEKHA5, AKAP8L, WFS1, BZW2, NCBP2, ATP13A3, OSBPL11, POFUT1, GPX1, LARP7, NPC2, LMLN, ZYG11B, NUP214, CWC27, ARF6, SIRT5, CIT, ADAMTS1, VPS39, NGLY1, RAB14, NUP210, MRPS27, SLC30A9, PTGES2, GDF15, NDUFAF1, HYOU1, SLC25A21, ZNF318, REEP5, AGPS, SLC51A, FAR2, SLC12A8, NUP88, RAE1, PRKACA, AASS, RAB10, MIPOL1, AP2M1, MPHOSPH10, EIF4H, HSPBAP1, DDX21, EXOSC3, NPTX1, ZDHHC5, GCC2, ITGB1, CEP68, SBNO1, COL6A1, MUC13, GNB1, NUP58, NOP16, FKBP10, NARS2, GNG5, PITRM1, UBXN8, MRPS5, DLG1, PLD3, MTCH1, GRIPAP1, MRPS2, TMEM97, RNF168, TBCA, GPAA1, SLU7, NRROS, IMPDH2, CLIP4, CASR, TM4SF19, REEP6, TSLIG3A, TMEM39B, DNAJC19, ACSL3, HSBP1, DNMT1, TIMM8B, PRRC2B, GFER, CDK5RAP2, PMPCB, LRCH3, PABPC4, NDFIP2, ATP5MG, ETFA, TBKBP1, NEU1, CEP250, ZNF503, SPART, PRIM2, AKAP9, SLC30A7, GORASP1, NEK9, SNX4, RTN4, RAB7A, VPS11, LMAN2, HMOX1

Column: mmc2.xlsx-ST4_SARS-CoV-2-targeted-gen-Unnamed_5
Genes (39): ERLEC1, EXOSC3, SMOC1, PLAT, TOR1AIP1, PVR, SELENOS, OSBPL11, ERP44, IL17RA, RHOA, QSOX2, TFRC, PPT1, RAB14, SLC27A2, COL6A1, POFUT1, EMC1, ERO1B, EIF4E2, IMPDH2, NPTX1, GDF15, PDIA5, COLGALT1, SIRT5, GGH, ARF6, NPC2, JAK2, PABPC4, DNAJC19, MFGE8, TBCA, PRKACA, STOM, NAT14, FKBP7

Column: mmc2.xlsx-ST4_SARS-CoV-2-targeted-gen-Unnamed_6
Genes (329): ABCC1, NAT14, CENPF, SCAP, REEP6, CYB5B, FBXL12, PRKAR2B, MUC4, TARS2, CSNK2A2, MRPS25, TLR9, FOXRED2, ARL6IP6, HSBP1, GGCX, TMEM97, NLRX1, DDX10, WASHC4, CRTC3, NGLY1, SLC49A4, UBXN8, UBAP2L, EXOSC3, NUP62, EXOSC5, HS2ST1, RAB8A, SEC22A, TBK1, ZC3H7A, RALA, SENP5, HECTD1, SNX4, SRP72, GTF2F2, SIRT5, STOML2, AAR2, DNMT1, CHPF2, NUP88, MYLK, NRROS, C1orf50, G3BP1, PTGS1, HMOX1, NDUFAF1, PSMD8, RAB2A, WFS1, NEU1, NUP58, RTN4, NUP54, TBKBP1, ATP5MG, THTPA, EMC1, CEP250, FKBP7, MELTF, FAM162A, PLOD2, CNTRL, STOM, PLEKHA5, MPHOSPH10, VPS39, GCC2, LMAN2, HIGD2A, SLU7, PDIA5, PCSK6, ATE1, ATP1B1, ZC3H18, RETREG3, MDN1, SCARB1, FBN1, HOOK1, TOR1AIP1, RAB10, NUP210, KPNA1, MARK2, IMPDH2, CCDC86, PARP9, TYSND1, TUBGCP2, TM2D3, GOLGB1, PABPC1, ACADM, AP3B1, CWC27, BAG5, PIGZ, CD86, LARP1, CUL2, PUSL1, TNK2, CSNK2B, NOP16, DCTPP1, EDEM3, F2RL1, DCAF7, DHODH, EIF4H, HEATR3, GRPEL1, PLEKHF2, CLCC1, PMPCA, PKP2, TBCA, NEK9, SLC30A9, ERP44, GOLGA3, TFRC, BCS1L, TOMM70, SIGMAR1, ERMP1, PDE4DIP, ELOB, RDX, AKAP9, TM4SF19, PPIL3, PITRM1, UGGT2, GDF15, SLC30A7, TAPT1, SAAL1, NPTX1, SRP54, FBN2, AUH, MARK3, COMT, IL17RA, LMLN, NUP98, MUC20, MTCH1, GPAA1, ERLEC1, MYCBP2, ANO6, RNF168, YIF1A, TMEM39B, TOR1A, PRKAR2A, AKAP8, ZYG11B, NOL10, GHITM, NDUFB9, SEPSECS, AASS, BRD4, DCAKD, TMED5, SNIP1, TIMM29, RIPK1, BZW2, PPT1, RAB5C, RAB7A, PIGS, FAM8A1, SRP19, JAKMIP1, KALRN, ADGRB1, RAB18, EXOSC2, CEP68, SCCPDH, ZNF503, MOV10, NIN, MEPCE, PIGO, HSPBAP1, DDX21, PRIM1, PVR, AGPS, MAT2B, NHERF1, GCC1, CLIP4, RAB1A, NARS2, EIF4E2, FAR2, TIMM10B, FKBP15, MIB1, PTGES2, RPL36, RNF41, ZDHHC5, ERGIC1, GOLGA7, GPX1, UPF1, VPS11, SBNO1, POLA2, FBLN5, TLE3, TIMM10, SPART, NDUFAF2, PAK2, RBM28, NPC2, ADAMTS1, ADAM9, UBAP2, GGH, SLC27A2, SUN2, NGDN, ALG5, SLC30A6, SLC44A2, TSLIG3A, COQ8B, AP2M1, PABPC4, GORASP1, PIGX, ERC1, ARF6, ACSL3, CEP135, PMPCB, ILDR1, LARP7, OS9, ITGB1, CHMP2A, NUP214, ZNF318, PARP14, QSOX2, COLGALT1, AP2A2, DNAJC19, TCF12, TLE1, JAK2, MAP7D1, NCBP2, CHPF, TIMM9, INTS4, SLC51A, MOGS, CCDC14, ERO1B, FASTKD5, GNG5, FYCO1, PLAT, SIL1, ATP13A3, PRIM2, LRCH3, NINL, OSBPL11, ALG11, DPY19L1, CDK5RAP2, ECSIT, LOX, COL6A1, NDFIP2, BRD2, LARP4B, RAB14, GIGYF2, USP13, UMPS, ETFA, PLD3, RAE1, ZNF148, ATP6V1A, HEG1, PTBP2, RAP1GDS1, G3BP2, SELENOS, TRIM59, CEP112, CYB5R3, REEP5, DRC9, BCKDK, PCNT, TUBGCP3, POR, IDE, DLG1, MFGE8, CEP350, ITGB5, ACAD9, ALG8, EXOSC8
